Source: Rummagene, which extracts columns of genes from supplementary tables. Genes are given as human symbols even where the study used another organism, and not in the table's order.

Genes (6): CYP19A1 CARTPT AKT1 BCL2 BAX GAPDH
Column: animals-14-02138.nxml-Table_1-Gene_Symbol

Paper: PMC11311020
